Paper: PMC4015503
Source: Rummagene, which extracts columns of genes from supplementary tables. Genes are given as human symbols even where the study used another organism, and not in the table's order.

Column: 1471-2407-14-108.nxml--Gene_symbol
Caption: these two arrays in one representative surgical sample and found several tumor-specific gene alterations [5-**1**]  Information of genes detected by double or triple-combination array analysisMT1GEFEMP1LIFRFBLN1RELNAKAP12BLMHESR1DCDC2DNM3COL1A1
Genes (11): DCDC2 MT1G ESR1 EFEMP1 LIFR AKAP12 FBLN1 DNM3 COL1A1 BLMH RELN
